Gene lists read by software from the paper's tables and supplementary files (Rummagene). Names were converted to human gene symbols, whatever the organism studied; row order is not kept.

Genes (6): CCL3, CCL5, CXCL10, CXCL8, CXCL9, GAPDH
Column: ijms-21-03179.nxml--Species
Caption: CCL3/MIP-1α, and CCL5/RANTES as well as SARS-CoV SUD, SUD-NM, and SUD-MC are listed in **Table 2**  Primer list for real-time PCRSARS-CoVSUD-MHumanCXCL8CXCL9CXCL10CCL3CCL5β-actinMouseGAPDH

Paper: PMC7247444
